Paper: PMC7131892 (part 151 of 222)
Gene lists read by software from the paper's tables and supplementary files (Rummagene). Names were converted to human gene symbols, whatever the organism studied; row order is not kept.

Column: NIHMS1554664-supplement-Sup_DataSet_4.xlsx-GO_MS_FB-Unnamed_340
Genes (13): AKAP13, CDC42EP3, CEP290, CXCR5, IST1, KCNS2, NMUR1, PI4KA, PLPP6, PRKAG1, RYR1, TPM2, UBE2E1

Column: NIHMS1554664-supplement-Sup_DataSet_4.xlsx-GO_MS_FB-Unnamed_341
Genes (13): BMP10, DLL1, FSHR, GRM7, LIMK2, LONRF2, MSRB1, P2RY6, PMF1, RGMA, SACM1L, SCARF2, SLC6A1

Column: NIHMS1554664-supplement-Sup_DataSet_4.xlsx-GO_MS_FB-Unnamed_342
Genes (13): ARHGAP25, BCL2, CACNA1D, CAMK1D, CAV3, GAA, ITGB3, PIK3R4, PPP1CB, RACGAP1, RCSD1, RNF34, SMURF1

Column: NIHMS1554664-supplement-Sup_DataSet_4.xlsx-GO_MS_FB-Unnamed_343
Genes (12): CACNA2D3, KBTBD2, KCNK3, LMOD3, LRRC10, MYO6, PPM1N, PRNP, RIPK4, SLC8A1, SYCE2, TGM2

Column: NIHMS1554664-supplement-Sup_DataSet_4.xlsx-GO_MS_FB-Unnamed_344
Genes (12): ATG7, CAPZA2, CHD7, CHEK2, IFT54, IL16, KCNJ6, LMOD1, MDP1, NEB, RNF139, SPC24

Column: NIHMS1554664-supplement-Sup_DataSet_4.xlsx-GO_MS_FB-Unnamed_345
Genes (12): ARPC2, CCNF, INF2, KCND3, KCNJ15, KIRREL1, NIPAL4, PHACTR4, PPP3R1, PRKD1, SPSB1, SPTAN1

Column: NIHMS1554664-supplement-Sup_DataSet_4.xlsx-GO_MS_FB-Unnamed_346
Genes (12): BMPR2, CCL19, CLASP2, FBXL14, FGA, IQGAP3, NRBP2, ODAD3, PHACTR4, PPP2R2A, RNF207, TAL1

Column: NIHMS1554664-supplement-Sup_DataSet_4.xlsx-GO_MS_FB-Unnamed_347
Genes (12): ASPH, CDK10, CNTN2, FBXW10, FGB, HAP1, KCNB1, KLHL21, KRT25, PPP1R3E, SPIRE2, SPTA1

Column: NIHMS1554664-supplement-Sup_DataSet_4.xlsx-GO_MS_FB-Unnamed_348
Genes (12): ADRA2C, C3AR1, CHRNA9, LGR4, MALT1, MAPK11, OPA1, PINK1, PLCXD2, PRKCI, STK38L, VANGL2

Column: NIHMS1554664-supplement-Sup_DataSet_4.xlsx-GO_MS_FB-Unnamed_349
Genes (12): ADRA1D, ATP2A2, CAPZA2, DNASE1, EFNA5, KRT6A, PDXP, PRKCD, PRKG1, SV2A, TGFA, ZNF738

Column: NIHMS1554664-supplement-Sup_DataSet_4.xlsx-GO_MS_FB-Unnamed_350
Genes (12): ANG, ARFIP1, AZU1, DDIT3, DRD1, GRK1, IFT54, NOTO, PGAM5, SGO2, SH3RF3, STC1

Column: NIHMS1554664-supplement-Sup_DataSet_4.xlsx-GO_MS_FB-Unnamed_351
Genes (12): BCR, CLASP2, DCTN1, F2RL1, FMN1, HECTD4, KCNE2, NPPA, NT5C1B-RDH14, PDE3A, PRKG1, VPS16

Column: NIHMS1554664-supplement-Sup_DataSet_4.xlsx-GO_MS_FB-Unnamed_352
Genes (12): CATSPER1, CLIC6, LVRN, MAPT, MYBPHL, NEDD8-MDP1, RICTOR, RNF26, SBK2, SHANK3, SPICE1, SPIRE2

Column: NIHMS1554664-supplement-Sup_DataSet_4.xlsx-GO_MS_FB-Unnamed_353
Genes (11): ARPC4, CALM3, CHRNA7, EXOC3L4, GRK2, ITGB3, PPBP, RNF213, SBK1, SHROOM1, SHTN1

Column: NIHMS1554664-supplement-Sup_DataSet_4.xlsx-GO_MS_FB-Unnamed_354
Genes (11): ARPC1A, DCC, DYNLT2B, HOXB7, KCNE3, LRRK2, MYOZ3, OLR1, PELI3, SPTBN4, TPRA1

Column: NIHMS1554664-supplement-Sup_DataSet_4.xlsx-GO_MS_FB-Unnamed_355
Genes (10): CCDC183, GNL3, MICAL3, MSL2, ORAI3, PTPRM, S100A1, SHH, STK40, TRPV2

Column: NIHMS1554664-supplement-Sup_DataSet_4.xlsx-GO_MS_FB-Unnamed_356
Genes (10): CHRNB2, COL1A2, INTU, KCTD13, SEMA4D, SLC35G1, STK31, TTLL3, TWF2, VEGFB

Column: NIHMS1554664-supplement-Sup_DataSet_4.xlsx-GO_MS_FB-Unnamed_357
Genes (10): DLC1, FBXW8, FCRL3, FMN1, GNAT3, GRIN1, HSPB7, MAP9, PIK3R4, WNT7B

Column: NIHMS1554664-supplement-Sup_DataSet_4.xlsx-GO_MS_FB-Unnamed_358
Genes (10): ANAPC10, ARHGAP12, ARPC4-TTLL3, C15orf62, CD302, HCRT, HEG1, NEK5, UBE2C, ZDHHC13

Column: NIHMS1554664-supplement-Sup_DataSet_4.xlsx-GO_MS_FB-Unnamed_359
Genes (10): ANO6, CFL2, CORO7, JUP, LRRK2, MICAL3, PELI1, PTTG1, RAG2, SHANK1

Column: NIHMS1554664-supplement-Sup_DataSet_4.xlsx-GO_MS_FB-Unnamed_360
Genes (10): CD19, CDCA7L, INPPL1, KCNH6, MAP3K5, MYH4, TMEM141, TPCN2, TRAF6, UTS2B

Column: NIHMS1554664-supplement-Sup_DataSet_4.xlsx-GO_MS_FB-Unnamed_361
Genes (10): ARF6, CRACR2B, EVL, HOXB2, IRAK4, MYO15B, MYZAP, SELENON, SHH, UBE2O

Column: NIHMS1554664-supplement-Sup_DataSet_4.xlsx-GO_MS_FB-Unnamed_362
Genes (9): CFAP206, CHMP4C, GPR35, GRK6, KLHL38, LRRC38, PFN3, TCAP, TTC8

Column: NIHMS1554664-supplement-Sup_DataSet_4.xlsx-GO_MS_FB-Unnamed_363
Genes (8): CD34, F2, HRH1, KBTBD11, KCNJ9, RPS6KL1, SOX17, TSC1

Column: NIHMS1554664-supplement-Sup_DataSet_4.xlsx-GO_MS_FB-Unnamed_364
Genes (8): ADCY6, BHLHA15, LRRC52, LRRC8B, RAD21, RNF152, SYNPO2L, TLK1

Column: NIHMS1554664-supplement-Sup_DataSet_4.xlsx-GO_MS_FB-Unnamed_365
Genes (8): ATP2A2, CDK5, ILK, KCNMB2, OR56A1, PM20D1, STK39, TRIM72

Column: NIHMS1554664-supplement-Sup_DataSet_4.xlsx-GO_MS_FB-Unnamed_366
Genes (8): F2R, KCNF1, LEP, MFAP4, MTOR, SPTAN1, UBE2U, WASHC5

Column: NIHMS1554664-supplement-Sup_DataSet_4.xlsx-GO_MS_FB-Unnamed_367
Genes (8): ALPK2, ARIH2, FGFBP3, HDGFL3, KCNJ3, MYO1C, OR5T1, REEP3

Column: NIHMS1554664-supplement-Sup_DataSet_4.xlsx-GO_MS_FB-Unnamed_368
Genes (8): CACNB4, CTSS, DES, FCHSD1, NDEL1, SKA3, STKLD1, UBE2N

Column: NIHMS1554664-supplement-Sup_DataSet_4.xlsx-GO_MS_FB-Unnamed_369
Genes (8): ARF6, ATP1A1, CAV3, HSP90B1, KEL, NPPA, RNF212, TOP1

Column: NIHMS1554664-supplement-Sup_DataSet_4.xlsx-GO_MS_FB-Unnamed_370
Genes (8): ADORA1, BMERB1, KCNE3, LCK, MAP3K3, MTOR, RNF186, STOX1

Column: NIHMS1554664-supplement-Sup_DataSet_4.xlsx-GO_MS_FB-Unnamed_371
Genes (8): BMPR2, CAPZA2, E2F7, GREM1, KLHDC7A, SLC8A1, SLMAP, YES1

Column: NIHMS1554664-supplement-Sup_DataSet_4.xlsx-GO_MS_FB-Unnamed_372
Genes (8): BMPR2, CDKL4, KLHL28, SMAD3, SMDT1, TAC4, UCN, ZFYVE19

Column: NIHMS1554664-supplement-Sup_DataSet_4.xlsx-GO_MS_FB-Unnamed_373
Genes (8): ANAPC16, CCR1, HSD11B2, OR56A4, SHARPIN, SPIRE2, TPM4, TSSK2

Column: NIHMS1554664-supplement-Sup_DataSet_4.xlsx-GO_MS_FB-Unnamed_374
Genes (8): E2F4, GRIN2A, NCKAP5L, PRKCD, RNPEP, STK38L, WEE1, ZNRF2

Column: NIHMS1554664-supplement-Sup_DataSet_4.xlsx-GO_MS_FB-Unnamed_375
Genes (8): CDC42EP5, CENPV, DENND5A, FOXC2, NPY5R, RNF182, SMTNL1, TSSK1B

Column: NIHMS1554664-supplement-Sup_DataSet_4.xlsx-GO_MS_FB-Unnamed_376
Genes (8): CHUK, GPX1, IRX5, PLK1, PRKD1, RNF135, SERPINF2, SPINK1

Column: NIHMS1554664-supplement-Sup_DataSet_4.xlsx-GO_MS_FB-Unnamed_377
Genes (8): AQP1, CCDC88B, CSNK1E, HCN1, MAPRE2, MTHFR, PLA2G6, SIAH2

Column: NIHMS1554664-supplement-Sup_DataSet_4.xlsx-GO_MS_FB-Unnamed_378
Genes (8): DHRS7C, HOOK3, KCNK5, NKX3-1, PDXP, RNF41, SBK3, SCN4B

Column: NIHMS1554664-supplement-Sup_DataSet_4.xlsx-GO_MS_FB-Unnamed_379
Genes (8): AGTRAP, ARPC4, ASB18, CDT1, CEP120, GPER1, NME2, PDE4B

Column: NIHMS1554664-supplement-Sup_DataSet_4.xlsx-GO_MS_FB-Unnamed_380
Genes (8): ARPC1A, CDK3, DRD1, KCNG2, KRT8, NOS3, TUBA1A, UBA7

Column: NIHMS1554664-supplement-Sup_DataSet_4.xlsx-GO_MS_FB-Unnamed_381
Genes (8): AKAP13, GEM, HBB, HTR1A, PRKDC, SLC24A3, TUBA1C, UBE2E2

Column: NIHMS1554664-supplement-Sup_DataSet_4.xlsx-GO_MS_FB-Unnamed_382
Genes (8): CDK2AP2, CSNK2A3, CTNNBIP1, FBXL6, PLA2G1B, SYK, TCN2, TWF2

Column: NIHMS1554664-supplement-Sup_DataSet_4.xlsx-GO_MS_FB-Unnamed_383
Genes (7): CYP11B2, FMN1, KBTBD3, MIS12, S1PR1, STAC3, TMC1

Column: NIHMS1554664-supplement-Sup_DataSet_4.xlsx-GO_MS_FB-Unnamed_384
Genes (7): ARPIN-AP3S2, CALHM1, HTR1D, MPLKIP, PRKCE, TTC3, WNK2

Column: NIHMS1554664-supplement-Sup_DataSet_4.xlsx-GO_MS_FB-Unnamed_385
Genes (7): ARPC4-TTLL3, KRT19, PACSIN3, RASA3, SEPTIN2, TH, ZNRF3

Column: NIHMS1554664-supplement-Sup_DataSet_4.xlsx-GO_MS_FB-Unnamed_386
Genes (7): CACNB2, FBXL7, ING2, KCNE1, SHANK3, TPPP, TRDN

Column: NIHMS1554664-supplement-Sup_DataSet_4.xlsx-GO_MS_FB-Unnamed_387
Genes (7): CXCR2, KCNC2, KRT9, MAGEL2, PDE2A, TRAIP, USP39

Column: NIHMS1554664-supplement-Sup_DataSet_4.xlsx-GO_MS_FB-Unnamed_388
Genes (7): AVPR1A, INS, OXTR, PTGER4, RGS14, TPCN1, UBE2F

Column: NIHMS1554664-supplement-Sup_DataSet_4.xlsx-GO_MS_FB-Unnamed_389
Genes (7): BCL2, BRK1, CHRM2, GKN1, OR13F1, SCN3B, UBE2G2

Column: NIHMS1554664-supplement-Sup_DataSet_4.xlsx-GO_MS_FB-Unnamed_390
Genes (6): ADIPOQ, BUB1, NETO1, SYNPO, UBOX5, ZDHHC17

Column: NIHMS1554664-supplement-Sup_DataSet_4.xlsx-GO_MS_FB-Unnamed_391
Genes (6): CCL11, CENPX, F2R, KLHL33, RRAD, SESTD1

Column: NIHMS1554664-supplement-Sup_DataSet_4.xlsx-GO_MS_FB-Unnamed_392
Genes (6): CHRFAM7A, CNTROB, MYOZ2, NPSR1, PRKN, UTS2R

Column: NIHMS1554664-supplement-Sup_DataSet_4.xlsx-GO_MS_FB-Unnamed_393
Genes (6): B2M, CAV3, CDK1, GJA4, SYNPO2, UBE2L3

Column: NIHMS1554664-supplement-Sup_DataSet_4.xlsx-GO_MS_FB-Unnamed_394
Genes (6): ATP13A5, GJC1, HTR3A, RND1, TRIM69, ZNF16

Column: NIHMS1554664-supplement-Sup_DataSet_4.xlsx-GO_MS_FB-Unnamed_395
Genes (6): CATSPER2, CDCA4, EFEMP2, KLHDC8B, SLC8A1, TRPV2

Column: NIHMS1554664-supplement-Sup_DataSet_4.xlsx-GO_MS_FB-Unnamed_396
Genes (6): ABAT, CACNG2, CCIN, P2RX2, PRKCE, WASHC2C

Column: NIHMS1554664-supplement-Sup_DataSet_4.xlsx-GO_MS_FB-Unnamed_397
Genes (6): BCL2L1, CATSPER4, CORO1B, NKX2-5, STIM1, ZNRF1

Column: NIHMS1554664-supplement-Sup_DataSet_4.xlsx-GO_MS_FB-Unnamed_398
Genes (6): CFL1, CTNNA3, JSRP1, KLHL32, RYR1, SYCE1

Column: NIHMS1554664-supplement-Sup_DataSet_4.xlsx-GO_MS_FB-Unnamed_399
Genes (6): ATP2A1, CACNB3, OR1A2, SCN5A, SSH3, UBE2H

Column: NIHMS1554664-supplement-Sup_DataSet_4.xlsx-GO_MS_FB-Unnamed_400
Genes (6): CACNA1H, KRT2, PPP1CA, SMTN, TRPV3, ZFP91

Column: NIHMS1554664-supplement-Sup_DataSet_4.xlsx-GO_MS_FB-Unnamed_401
Genes (6): ADRA2C, BEST1, CFL1, RHOD, RNF220, SLC30A10

Column: NIHMS1554664-supplement-Sup_DataSet_4.xlsx-GO_MS_FB-Unnamed_402
Genes (5): CKS1B, CTNNB1, KCNJ12, NHLRC1, TRPV1

Column: NIHMS1554664-supplement-Sup_DataSet_4.xlsx-GO_MS_FB-Unnamed_403
Genes (6): AGFG1, KBTBD12, KCNJ4, PLA2G6, SLC39A10, TNKS

Column: NIHMS1554664-supplement-Sup_DataSet_4.xlsx-GO_MS_FB-Unnamed_404
Genes (6): ANXA6, KCNV2, KLHL17, PLK3, PTP4A3, ZNRD2

Column: NIHMS1554664-supplement-Sup_DataSet_4.xlsx-GO_MS_FB-Unnamed_405
Genes (6): HTT, PDE4B, SCN11A, SPTBN2, SUMO2, VEGFB

Column: NIHMS1554664-supplement-Sup_DataSet_4.xlsx-GO_MS_FB-Unnamed_406
Genes (6): KCNG4, MYO5A, RNLS, SNX33, TCAP, VHLL

Column: NIHMS1554664-supplement-Sup_DataSet_4.xlsx-GO_MS_FB-Unnamed_407
Genes (6): CHRM1, DRD1, PLK3, RNF222, SH3PXD2B, SPG7

Column: NIHMS1554664-supplement-Sup_DataSet_4.xlsx-GO_MS_FB-Unnamed_408
Genes (6): AHCYL1, ERO1A, IMMP2L, KCTD13, LIG4, WDSUB1

Column: NIHMS1554664-supplement-Sup_DataSet_4.xlsx-GO_MS_FB-Unnamed_409
Genes (6): CA7, MPHOSPH8, PLCG2, PPM1E, SGCZ, ZWILCH

Column: NIHMS1554664-supplement-Sup_DataSet_4.xlsx-GO_MS_FB-Unnamed_410
Genes (6): BTC, CACNA1E, CKAP5, GRM5, SCN10A, SIAH1

Column: NIHMS1554664-supplement-Sup_DataSet_4.xlsx-GO_MS_FB-Unnamed_411
Genes (6): CHRNA7, PCSK9, PLN, PRKG1, TRIM33, UBE2C

Column: NIHMS1554664-supplement-Sup_DataSet_4.xlsx-GO_MS_FB-Unnamed_412
Genes (6): BAIAP2, CKAP5, IL13, NR2F2, PELI1, RYR2

Column: NIHMS1554664-supplement-Sup_DataSet_4.xlsx-GO_MS_FB-Unnamed_413
Genes (6): CALM1, CENPS, FBXL22, FFAR3, FOXC2, RAB3B

Column: NIHMS1554664-supplement-Sup_DataSet_4.xlsx-GO_MS_FB-Unnamed_414
Genes (6): CCNE2, CYP4F2, GJC2, KLHL27, PFN4, PRELID1

Column: NIHMS1554664-supplement-Sup_DataSet_4.xlsx-GO_MS_FB-Unnamed_415
Genes (6): CDK5R1, CXCL10, CYP4F12, KDF1, OPA1, TOPORS

Column: NIHMS1554664-supplement-Sup_DataSet_4.xlsx-GO_MS_FB-Unnamed_416
Genes (6): CXCL11, KLHL14, RUVBL1, RYR3, TRDN, WDR73

Column: NIHMS1554664-supplement-Sup_DataSet_4.xlsx-GO_MS_FB-Unnamed_417
Genes (6): ADRB2, MARCHF5, MYOZ1, NOS1AP, PDE2A, SFN

Column: NIHMS1554664-supplement-Sup_DataSet_4.xlsx-GO_MS_FB-Unnamed_418
Genes (6): BCR, CHMP6, GRB2, NALF1, P2RY12, WWP2

Column: NIHMS1554664-supplement-Sup_DataSet_4.xlsx-GO_MS_FB-Unnamed_419
Genes (6): CAPZA3, CDC26, GSTM2, MDM4, PPARA, PTAFR

Column: NIHMS1554664-supplement-Sup_DataSet_4.xlsx-GO_MS_FB-Unnamed_420
Genes (5): ANKLE2, CYP4A11, KLHL9, SCN9A, STIMATE

Column: NIHMS1554664-supplement-Sup_DataSet_4.xlsx-GO_MS_FB-Unnamed_421
Genes (6): CETN1, CLIC3, IGSF22, P2RX2, SMURF1, VDAC1

Column: NIHMS1554664-supplement-Sup_DataSet_4.xlsx-GO_MS_FB-Unnamed_422
Genes (6): CDC42EP4, NLGN1, PARD6G, PHB2, SLC4A5, UBE2J1

Column: NIHMS1554664-supplement-Sup_DataSet_4.xlsx-GO_MS_FB-Unnamed_423
Genes (6): LTN1, MYADM, P2RY1, QRFP, SNX18, TLR9

Column: NIHMS1554664-supplement-Sup_DataSet_4.xlsx-GO_MS_FB-Unnamed_424
Genes (6): DZIP3, EPPIN-WFDC6, HCLS1, NLGN2, TAS1R2, UTS2B

Column: NIHMS1554664-supplement-Sup_DataSet_4.xlsx-GO_MS_FB-Unnamed_425
Genes (6): FES, KCNAB3, LYN, PJA2, RCC2, RYR1

Column: NIHMS1554664-supplement-Sup_DataSet_4.xlsx-GO_MS_FB-Unnamed_426
Genes (5): ATP2A1, CAV3, RCC1, SLN, ZYG11A

Column: NIHMS1554664-supplement-Sup_DataSet_4.xlsx-GO_MS_FB-Unnamed_427
Genes (6): ANXA2, GRIN2B, MME, OR2A4, TCAF2, TRIM13

Column: NIHMS1554664-supplement-Sup_DataSet_4.xlsx-GO_MS_FB-Unnamed_428
Genes (5): CACNA1H, NKX2-5, SETD2, SLC30A1, TRIM71

Column: NIHMS1554664-supplement-Sup_DataSet_4.xlsx-GO_MS_FB-Unnamed_430
Genes (5): FIGN, KIRREL1, SLC26A5, SRC, TRIM59

Column: NIHMS1554664-supplement-Sup_DataSet_4.xlsx-GO_MS_FB-Unnamed_431
Genes (5): ACTG1, KCNMB2, KCNS3, SKA2, UBE2QL1

Column: NIHMS1554664-supplement-Sup_DataSet_4.xlsx-GO_MS_FB-Unnamed_432
Genes (5): INPP5J, KIF5B, MYH6, RNF212B, RXFP3

Column: NIHMS1554664-supplement-Sup_DataSet_4.xlsx-GO_MS_FB-Unnamed_433
Genes (5): ADH5, BTBD18, HOXB4, PRKN, TRIAP1

Column: NIHMS1554664-supplement-Sup_DataSet_4.xlsx-GO_MS_FB-Unnamed_434
Genes (5): CEP63, KBTBD13, KEL, KIF18B, PLA2G1B

Column: NIHMS1554664-supplement-Sup_DataSet_4.xlsx-GO_MS_FB-Unnamed_435
Genes (5): FBXL7, MYL4, NF2, RNF103, TRH

Column: NIHMS1554664-supplement-Sup_DataSet_4.xlsx-GO_MS_FB-Unnamed_436
Genes (5): ARAP1, ASB14, ASPH, KCNG3, MRGPRX2

Column: NIHMS1554664-supplement-Sup_DataSet_4.xlsx-GO_MS_FB-Unnamed_437
Genes (5): KIF24, KLHL41, MACC1, PLN, PRKCE

Column: NIHMS1554664-supplement-Sup_DataSet_4.xlsx-GO_MS_FB-Unnamed_438
Genes (5): CHEK2, KRT14, NETO2, PEDS1, RYR2

Column: NIHMS1554664-supplement-Sup_DataSet_4.xlsx-GO_MS_FB-Unnamed_439
Genes (5): KMT5A, MAPT, STK39, TMEM37, UBE2V1

Column: NIHMS1554664-supplement-Sup_DataSet_4.xlsx-GO_MS_FB-Unnamed_440
Genes (5): CALM1, CHD7, ESPN, KNTC1, NAIP

Column: NIHMS1554664-supplement-Sup_DataSet_4.xlsx-GO_MS_FB-Unnamed_441
Genes (5): KCND3, LPA, MAGEL2, POU3F2, SHTN1

Column: NIHMS1554664-supplement-Sup_DataSet_4.xlsx-GO_MS_FB-Unnamed_444
Genes (5): BCL2, COL14A1, GAN, SEPTIN5, SUCNR1

Column: NIHMS1554664-supplement-Sup_DataSet_4.xlsx-GO_MS_FB-Unnamed_445
Genes (5): C15orf62, FBXO17, LMLN, PTEN, RYR3

Column: NIHMS1554664-supplement-Sup_DataSet_4.xlsx-GO_MS_AB-intersection
Genes (218): ACSM3, ACTB, ACTR5, ACVR1, ADAMTS2, AGK, ALDH3B1, ALS2, AOC1, ARHGAP44, ATP1A2, ATP6V0A1, AXIN1, BAD, BIRC3, BRCA1, CACNA1G, CACNG3, CALCR, CAMKK1, CAPN1, CASP10, CASP8, CD38, CD6, CD74, CD9, CDC27, CDH1, CDK11A, CFLAR, CFTR, CLASP1, CLEC16A, COPZ2, COQ9, COX10, CPSF1, CREBBP, CRY1, CTSH, CX3CL1, CYP3A43, CYP51A1, CYTH3, DCAF11, DGAT2, DHX33, DNAH9, DPEP1, DPYSL3, DVL2, EDEM2, ELOA, EMX1, EVI5, EXTL3, EZR, FA2H, FARP2, FAS, FGF10, FGR, FKBP4, FLT1, FMO1, FUZ, FYN, GABRP, GALC, GATA3, GCFC2, GCLC, GCLM, GIPR, GLT8D1, GNB1, GPRC5A, HERPUD1, HOXA11, HSD17B14, HSD17B6, HSP90AA1, HSPA5, HSPB6, IBTK, ICA1, IFNGR1, IGF1, IL12RB1, IL20RA, IL2RA, IPO5, ISL1, ITGA3, ITGAL, JARID2, KCNAB2, KDM1A, KIF22, KRIT1, LARS2, LASP1, LMO3, LTF, M6PR, MAD1L1, MAPK1, MAPK8IP2, MARK4, ME1, MED24, MEOX1, METTL1, MKS1, MNAT1, MRPS10, MRPS33, MTHFD2, MTMR7, MUL1, MVP, MYH13, NCAPD2, NDUFAB1, NDUFAF7, NFYA, NIPAL3, NLRP1, NOP58, NOS2, NPC1L1, NR1H3, NRP1, NTSR1, OPRK1, PAF1, PAFAH1B1, PDK2, PDK4, PFKP, PICALM, PIK3C2A, POFUT1, POLA2, POLR1A, POLR2J, PRKAR2B, PRKCH, PRKCZ, PRM2, PSMC4, PTBP1, PUM2, PVR, RAD51, RAD52, RBM5, REV3L, RNF14, RNF216, RNF4, RPS6KB1, RPUSD1, SCYL3, SEC62, SEMA3F, SF3B2, SFRP1, SLC11A1, SLC13A2, SLC22A16, SLC45A4, SLC6A13, SLC7A2, SMARCB1, SMG6, SNCAIP, SNRPA, SNW1, SP100, SPI1, SPO11, SPRTN, SPTB, ST3GAL6, ST6GAL1, STAG3, STRAP, TAC1, TBX21, TBXA2R, TBXAS1, TFAP2B, TFPI, TFRC, TGFB1, TGFBR3, TNC, TNFRSF1A, TNFRSF1B, TNPO1, TRAF3IP2, TRAPPC6A, TSFM, TSG101, UGGT2, UPF1, USH1C, VAMP3, VCL, VIM, VPS41, WIPI1, XBP1, YBX2, ZMYND10, ZNF207

Column: NIHMS1554664-supplement-Sup_DataSet_4.xlsx-GO_MS_AB-Unnamed_10
Genes (291): AAMDC, ABCA7, ACSM2B, ADAM28, ADRB1, AGK, AIFM2, AKAP8L, ANK1, ANKIB1, APC2, APOBEC1, ARFGEF1, ARHGAP44, ATP1A2, ATP6V1H, BACH2, BAD, BAIAP2L1, BAX, BCL10, BIRC3, BMP7, BMP8B, BPIFB2, BRINP1, CACNA1S, CACNG3, CACNG4, CALCA, CALCR, CAMK1G, CAPN1, CASR, CCL22, CCNT2, CD38, CD44, CD74, CD79B, CD86, CDC27, CDC73, CDH10, CDKL3, CEACAM1, CENPQ, CEP76, CFLAR, COL11A1, COQ10B, CORO1A, CREBBP, CRLF1, CTNNA1, CTNS, CUL3, CX3CL1, CXCL2, CYP26B1, CYP27B1, CYP3A5, CYP46A1, CYP51A1, DBNDD1, DDX11, DERA, DERL3, DHRS9, DHX33, DNAH1, DNAH9, DNM2, DPEP1, DRD4, DYNLL1, E2F2, EDEM3, EDN1, EED, EEF1A2, EHD3, ELN, ELOVL5, ELP1, ENTPD2, EPN1, EPN2, ERBB3, ERCC1, ERCC2, EZH2, FAS, FBXL3, FGF10, FGF22, FGFR2, FOXC1, FUT9, FYN, GALC, GAR1, GATA3, GATA5, GDPD3, GGCT, GOPC, GRB10, GRHL2, HDAC4, HERPUD1, HNF4A, HOXA11, HSP90AA1, HSPA5, HSPB6, HYAL2, IBTK, IDE, IFI35, IFIT3, IGF1, IL12RB1, IL2RA, ILDR1, IPO5, ISL1, ITGA3, ITGAL, KDM1A, KDM7A, KHSRP, LAMA3, LCT, LGMN, LRP1, LUC7L, LYPLA2, M6PR, MACROH2A2, MAPK1, MAPK3, MAVS, MBD3, MED17, MED24, MEOX1, MGST1, MLXIPL, MMP11, MMP9, MPO, MRGBP, MRPL43, MRPL51, MRPS10, MSH2, MTG2, MTMR7, MVP, MYH13, MYO15A, NAV3, NCAPD2, NCAPG, NCK2, NCOA1, NEDD4, NFATC3, NLRP1, NLRP2, NOP2, NOS2, NR1H3, NR1H4, NSUN2, NUDCD3, P2RX3, PAFAH1B1, PCK2, PDGFB, PDS5B, PFKFB2, PHGDH, PHLDB1, PI4K2B, PIH1D1, PIK3CB, PKD1, PLA2G10, PLA2G3, PLEK, PLEKHG6, PLXND1, POLA2, POLD1, POLR2F, POLR2J, PON1, PPARGC1A, PPP2R3C, PRKAR2B, PRKCZ, PRLR, PSEN1, PSMC4, PSME2, PTK2B, PVR, PYCARD, RAB27B, RAB3GAP1, RAI14, RASAL2, RDH11, RFC1, RIPOR1, RNF14, RPA1, RPL5, RPS6KB1, RSF1, SARS1, SCIN, SCT, SEC14L2, SEC63, SEMA3C, SGTA, SIRT2, SKI, SLC25A13, SLC25A3, SLC46A1, SLC5A1, SLC6A13, SLC7A9, SLC9A3, SMPD3, SNAI2, SNRNP70, SNX1, SOX8, SPAG5, SPRTN, ST3GAL6, ST6GALNAC2, STAP1, STARD7, SYNE2, SYT1, SYT7, TBXA2R, TEAD2, TFAP2B, TFB1M, TFPI, TFPT, TGFBR3, TIMM9, TIMP3, TJP3, TMED2, TNC, TNFRSF1A, TNFRSF1B, TNIP3, TNPO1, TPR, TRAPPC6A, TRIM37, TRPC4AP, U2AF2, USH1C, USP2, UTP18, VAMP3, VAPA, VCL, VMP1, VPS41, VPS50, WDR3, WIPI1, WNT8A, WNT9B, YAF2, YBX3, ZC3H7A, ZMYND10, ZPBP

Column: NIHMS1554664-supplement-Sup_DataSet_4.xlsx-GO_MS_AB-Unnamed_11
Genes (325): ABCC2, ABCC8, ACSBG1, ACTR5, ACTR8, ADAMTS6, AGAP2, AGPS, AIP, AKAP8L, AKR1B1, AP2B1, AP2S1, AP3D1, AQR, ARHGAP31, ARHGAP33, ARHGAP44, ARID1B, ARSA, ASF1A, ASNS, ATP12A, ATP1A2, ATP2B1, ATP2C1, AXL, BAD, BAX, BAZ2A, BCL3, BIRC3, BMP8B, BRCA1, CACNA1S, CANX, CASP8, CCL17, CCL26, CCN1, CCP110, CD38, CD6, CD74, CD80, CD86, CDC73, CDH1, CDK4, CEACAM1, CECR2, CENPT, CHDH, CHRNA3, CHRNA4, CIAO3, CLASP1, CLCN6, CLEC16A, CLK1, CLTC, COBL, COL11A1, COQ8B, CORO1A, CPB2, CPEB3, CPN1, CREB3L1, CREBBP, CRH, CROT, CRY1, CSF2RB, CTNNA1, CTNNA2, CUL1, CUL3, CUL4A, CUL7, CX3CL1, CXCR5, CYBA, CYP26B1, CYP27B1, CYP2E1, CYTH3, CYTH4, DCN, DDX11, DHRS9, DHX33, DMC1, DNAH7, DNAH9, DNAJC11, DPEP1, DRD4, DVL2, EAF2, EDN1, ELAVL1, ELOB, EPN1, ERCC2, ERP44, ERRFI1, EXOC5, EZR, FAS, FGF10, FGF4, FGFR2, FGFR3, FLT3, FOSL2, FOXC1, FUT2, FYN, GALC, GALM, GPC1, GSDMD, H6PD, HACL1, HDAC7, HDAC9, HEBP2, HECW1, HEMK1, HEXB, HIF1A, HNF4A, HOMER3, HOOK2, HOXA5, HSD11B1, HSP90AA1, HSPA5, HTR2A, IBTK, ID4, IFITM3, IGF1, IL12B, IL12RB1, IL20RA, JAG1, JARID2, KARS1, KAT2A, KCNK2, KDM2B, KDM3A, KDM4A, KDM5A, KDM7A, KL, KPTN, LEF1, LGMN, LIG3, LMAN1, LTBP1, MACROH2A2, MADD, MAPK1, MAPK3, MAPK8IP2, MAPRE3, MARK2, MARK4, MCUB, ME1, MED29, METTL1, MGST1, MKS1, MMP8, MRPL18, MRPL43, MRPS34, MTHFD1, MVP, MYH13, MYLIP, MYLK2, MYO16, MYOC, MYOCD, NCOA1, NDST1, NDUFAB1, NEDD4L, NEFH, NFATC3, NFKBIA, NOP58, NOS2, NR1H4, NR2C1, NRP2, NSF, NTSR1, NUBP1, NUFIP1, OS9, OSBPL7, P2RX3, P2RX7, PAFAH1B1, PALM, PDGFB, PDK4, PHLDB1, PIK3CB, PKP2, PLA2G10, PLA2G3, PLEK, PLEKHG6, PMP22, POLA2, POLD1, POLQ, POLR2J, PPP1R15A, PPP5C, PRKCZ, PRM1, PRM2, PRMT5, PROM1, PRSS3, PTGS1, PTK2B, PTPN3, PYCARD, RAD51, RANBP9, RARA, RBM22, RDH8, RDX, RECQL5, RHOA, RNF126, RNF14, RNF19A, RNF216, RNF4, RNF43, RPL5, RPS6KB1, RTRAF, SCIN, SEC23A, SGTA, SHH, SIRT2, SLC15A1, SLC24A1, SLC27A5, SLC32A1, SLC5A4, SLC9A1, SMC1B, SMPD3, SNAI2, SNRNP70, SNRPF, SNX1, SNX5, SOS1, SOX8, SPAG9, SPI1, SPR, SPRTN, ST3GAL6, ST6GAL1, ST6GALNAC1, ST6GALNAC2, SYT7, TAC1, TBC1D13, TBC1D22A, TBXA2R, TEAD3, TFAP2B, TFRC, TGFB2, THPO, TIMM13, TIMM21, TIMP3, TMEM101, TMEM87A, TNC, TNFRSF1A, TNFRSF1B, TNFRSF9, TNPO2, TP63, TRAPPC3, TRIM35, TRIP4, TXK, UBE2K, UFD1, USH2A, UTP18, VAMP3, VCL, VDR, VIPR1, VPS41, WAPL, WWTR1, XBP1, XRN1, YTHDC2, ZBTB32, ZC3H3, ZNF207

Column: NIHMS1554664-supplement-Sup_DataSet_4.xlsx-GO_MS_AB-Unnamed_12
Genes (339): ABCA2, ABCC2, ABHD4, ACP3, ACR, ACSBG1, ACTB, ACVR1, ADAM11, ADAM15, ADCY2, ADRA1A, AGAP2, AHR, AIMP2, AKR1B1, ALDH3A2, ALDOA, ALOX5, ANK3, ANLN, AP1M1, AP5M1, APOBEC1, APPBP2, AQP6, ARAP2, ARFRP1, ARHGAP31, ARHGEF5, ARID4A, ASH1L, ASIC4, ASPM, ATAD2B, ATP1A2, ATP2B4, BACH2, BAIAP3, BAX, BAZ1B, BCL10, BIRC3, BMP5, BMP8A, BRCA1, BST1, BTAF1, CAMK1G, CAMK2A, CAMK2B, CAMSAP3, CAPN1, CASP9, CAV2, CC2D2A, CCAR1, CCL22, CCL7, CCR7, CD59, CDC27, CDC42, CDC6, CDC73, CDCA5, CDH3, CDK4, CEACAM7, CELF4, CEMIP, CENPF, CEP152, CHRNB2, CISH, CLEC16A, CNOT1, CNTN2, COQ3, CPB2, CPS1, CREB3L1, CRH, CRY2, CTCF, CTNS, CTSH, CUL7, CX3CL1, CYB561, CYP27B1, CYP2J2, CYTH2, DCAF5, DDC, DHX33, DICER1, DKK3, DLX3, DNAAF11, DNAH11, DNM2, DNMT1, DSG2, E2F2, EEF1D, EIF2AK2, ELAC2, EPPIN, ERBB3, ERCC1, ERCC8, ERLEC1, EXOC5, EZR, FAS, FCN1, FGF10, FGF21, FGF6, FGFR1, FGFR2, FGG, FKBP6, FLT1, FLT3, FOLR1, FOXP1, FURIN, FUT7, GAB2, GABRB2, GCFC2, GCLM, GFI1, GGT7, GLB1, GLS, GNB1, GPC1, GPR183, GSK3B, HAVCR2, HEXB, HNF4A, HSD17B2, HSP90AA1, HSPA5, HYDIN, IARS2, IBTK, IFNAR2, IFNGR1, IGF1, IL2RB, IL7R, INO80B, ITGA3, JAG1, JMJD6, KCNH2, KCTD17, KDM3A, KDM4A, KDM4C, KIF22, KLF2, KMT2A, KPNA6, KPNB1, LTF, MAP2K3, MAP4K3, MAPK1, MAPK3, MAPRE1, MARK4, MED15, MEF2C, MEOX2, MFSD2A, MGST1, MIOX, MRC2, MRPL28, MRPL3, MRPS35, MSX1, MUL1, MUSK, MVP, MYH13, NCAPD2, NCK2, NDUFAF5, NEDD4, NEDD4L, NGFR, NLRP1, NOP14, NOS2, NR1H4, NR3C1, NRXN3, NUBP1, NUP160, OS9, PABPC1, PAFAH1B1, PANX1, PCMT1, PDGFB, PDK2, PDK4, PDLIM4, PEPD, PHF23, PHLDB1, PLA2G15, PLCL2, PLEK, PLEKHG6, POLA2, POLD1, POLE4, POLR2B, POLR3B, PPARGC1A, PPP1R12A, PPP2R5B, PPP3CB, PRDM1, PREX2, PRKCH, PRKCZ, PRLR, PRM1, PRM2, PRM3, PTK2B, PTPRC, PTPRF, PYCARD, PYGM, RAB27A, RAD18, RALA, RAMP1, RASAL3, RAX, RDH8, RDX, RELA, RHOA, RIGI, RIPOR1, ROCK1, RSF1, SAMD4A, SCIN, SDCCAG8, SEC63, SEMA3A, SFRP1, SHH, SIRT1, SIX4, SLAMF1, SLC11A1, SLC16A6, SLC17A5, SLC18A1, SLC22A16, SLC27A6, SLC30A9, SLC32A1, SLC35H1, SLC4A11, SLC4A7, SLC67A1, SLC9A3, SMARCE1, SMG7, SMPD3, SNRNP200, SNRNP40, SNRPB, SNX6, SP100, SPAST, SPDL1, SPRTN, SPTB, SSRP1, ST3GAL4, ST3GAL5, ST6GAL1, ST6GALNAC2, STXBP2, SUPT6H, SYNE2, SYT1, TAF1B, TAOK2, TARBP1, TBC1D20, TBC1D30, TBXA2R, TEAD3, TFAP2B, TGFB1, TGFB2, TGFBR3, TIMM13, TMED2, TNFRSF1A, TNFRSF1B, TNFSF10, TOMM22, TP53BP1, TRAPPC6A, TRIM62, TRIT1, TRPA1, TSFM, TSHR, UBAC2, UBE2T, UPF1, VASP, VCL, VPS26A, VPS41, WAC, WNT8A, YBX3, YY1, ZC3H3, ZNF207

Column: NIHMS1554664-supplement-Sup_DataSet_4.xlsx-GO_MS_AB-Unnamed_13
Genes (349): AARS1, ABCA2, ACD, ACSL1, ACSS3, ACTA2, ADAM15, ADAR, AGAP2, AKAP8L, AKR7A2, ALDH3A1, ALDH3A2, AP3D1, APBA3, APOC1, ARFGEF1, ARFRP1, ARHGAP44, ASB1, ATP1B2, ATP2B1, ATP2B4, ATP6V1H, BAIAP3, BBC3, BID, BIRC7, BMP4, BMPR1A, BRCA1, CACNA1S, CACNG3, CAPZB, CASP3, CASP8, CASR, CAV1, CCDC40, CCL17, CCL2, CCL22, CCN1, CCNT2, CD40, CD59, CD84, CD9, CDC42, CDH1, CDK11A, CDK4, CELSR1, CEP55, CGNL1, CHRNA2, CHRNB2, CLIP2, CLTC, COMT, COQ10A, CPB2, CPSF1, CR2, CRABP2, CRH, CRY1, CSAD, CSK, CX3CL1, CYBA, CYBRD1, CYP1B1, CYP24A1, CYTH3, DCAF6, DKKL1, DMRT3, DNAH8, DNAJA2, DNASE2, DNM2, DRD4, DTNBP1, E2F2, EAF2, EED, EHD3, EIF2AK2, EML1, EPS15, ERBB3, ERCC1, ERCC2, ERI1, ERRFI1, ESPNL, ETS1, FAS, FBL, FBXL3, FCRL1, FGB, FGF1, FGF10, FGF22, FGF4, FGFR1, FGFR3, FGG, FKBP1B, FLT3, FOXP1, FYN, GAB2, GABRP, GAD1, GDPD3, GFI1, GLB1, GNB1, GOPC, GPC1, GPRC5A, GPSM2, GREM1, GRHL2, GRINA, GRTP1, GSTO2, GTF2H5, HAGH, HBS1L, HCLS1, HDAC4, HDAC7, HDAC9, HES5, HOXA11, HOXA5, HPN, HSD11B1, HSD17B14, HSF2, HSP90AB1, HSPA5, ID4, IDE, IFT88, IGF1, IL12B, IL21R, IL23A, IL7R, INO80, IQSEC3, ITCH, ITGA8, ITGB5, JAK2, JMJD6, KCNQ1, KDM5A, KIF26A, KIFAP3, KITLG, KLF2, KMT2A, KPNA1, KPNA6, LAMB1, LARS2, LIMCH1, LLGL1, LMCD1, LRRC7, LTF, LYPLA1, MACROH2A2, MAN2A2, MAN2B1, MAPK1, MAPK3, MARK4, MAVS, MCOLN1, MED17, MED24, MED26, MEF2C, MGST1, MMP20, MRE11, MRI1, MRPL19, MRPS33, MRPS34, MT3, MTF2, MTHFD1L, MVP, MYOC, MYOM2, NCOA1, NFATC2, NFATC4, NOD1, NPEPPS, NR1H4, NR5A2, NRDC, NSF, NUP160, OPRD1, OTX2, OVOL1, PADI2, PAF1, PAFAH1B1, PANX2, PASK, PDE7B, PDGFB, PDIA5, PDK2, PDS5B, PHGDH, PIK3C2A, PITPNM1, PKD1, PKP2, PLEK, PLEKHA5, PLEKHG6, PNKP, POFUT2, POLI, PPARG, PPARGC1A, PPP1R15A, PPP3CB, PRDM4, PRKCH, PRM1, PRM3, PSEN1, PTGDS, RAB1A, RAD18, RAD51, RAD51C, RANBP3, RANBP9, RASAL1, RBCK1, RC3H2, RDH10, RDX, RELA, RFXANK, RHOA, RIOK3, RNF8, RPE65, RPS6KB1, RRM2B, RUNX3, SAMHD1, SAMM50, SCN1B, SDCCAG8, SELE, SFRP1, SHH, SHMT1, SIPA1, SIRT2, SLAMF1, SLC13A2, SLC15A3, SLC27A2, SLC2A12, SLC30A9, SLC4A11, SLC6A12, SLC7A9, SLC8B1, SLC9A2, SLC9A3, SMC3, SMCR8, SNPH, SNRPB2, SNU13, SNX6, SOCS2, SORBS1, SPI1, SPO11, SRC, ST3GAL3, ST6GAL1, STRAP, SYNDIG1, SYT7, TAC1, TACC3, TBX5, TCP1, TENT4B, TFAP2B, TFRC, TGFB1, TGFB2, THUMPD1, TIA1, TIMP3, TMED2, TNFRSF1A, TNFRSF9, TNFSF14, TNP2, TNPO2, TOMM22, TPR, TRIM37, TRMT1L, TSG101, TTF1, TUBE1, U2AF2, UBQLN1, UGGT1, USH2A, VCL, VDAC3, VDR, WIZ, WNK1, WNT11, XBP1, YEATS4, ZBTB1, ZC3H3, ZFAND6, ZFYVE28, ZMAT2, ZNF205, ZNF207

Column: NIHMS1554664-supplement-Sup_DataSet_4.xlsx-GO_MS_AB-Unnamed_14
Genes (335): ABTB1, ACP3, ACSL1, ACSS2, ACTB, ACTN1, ADIPOR2, ADORA1, AGR2, AHR, AP3M2, APAF1, APC, APOE, AREG, ARFGEF2, ARHGAP31, ARID4B, ARSA, ATG5, ATP1A2, ATP1A4, AXL, AZIN2, B4GALT2, BAG2, BCAR1, BCL10, BFAR, BMP2, BMP8B, BPI, BRCA1, BRINP1, CASP3, CBX5, CBX7, CCDC88C, CCL17, CCL26, CCL7, CCL8, CCN1, CCNH, CCR6, CD46, CDH1, CDHR2, CDK4, CEACAM1, CHMP3, CHRAC1, CHRNB2, CLASP1, CLCN6, COL11A1, CORO1A, CPB2, CPEB4, CR2, CRH, CRY2, CSF2RB, CST3, CTDP1, CTSC, CUL3, CX3CL1, CXCL12, CXCR6, CYBA, CYP24A1, CYP2A13, CYP2C8, DCAF1, DDX11, DDX20, DDX54, DHRS3, DHX8, DKK1, DNMT1, DNMT3B, DPEP1, DRD4, DSG2, DTNBP1, DYNLT1, DYRK4, EAPP, EARS2, EDN1, EEF1AKMT3, EGFL7, EHD2, EPHA3, EPN2, ERRFI1, EXOSC9, EZH2, EZR, FAS, FDFT1, FGB, FGF10, FGF23, FGF4, FGFR2, FGFR3, FGG, FMO2, FUT4, FUT7, GATA5, GDI2, GFI1, GLG1, GLI3, GOPC, GPC1, GRHL2, GRIN2B, GRM6, GSK3B, HAGH, HCLS1, HDAC7, HERPUD1, HES5, HEYL, HIF1A, HIPK2, HLTF, HNRNPL, HOOK1, HPN, HSD3B7, HSP90AA1, HSPD1, ID4, IFIT3, IGF1, IGF2BP2, IL12B, IL1R2, INO80C, IRX1, KAT2A, KCNH2, KDM2B, KDM5A, KIF22, KIF26A, KLF2, KNCN, KPNB1, LAMB1, LEF1, LMAN1, LMNB1, LRP1, LTBP1, LTF, LUC7L, LUC7L2, LYZ, MACROH2A1, MAP2, MAPK1, MAPKAPK3, MAPRE3, MAS1, MATR3, MCOLN3, MED25, METTL16, MFNG, MMP2, MMP27, MRPL22, MRPS15, MRPS31, MSH6, MT3, MTPN, MTRR, MYO9A, MYOM2, NCAPG, NCOA1, NDE1, NDUFA9, NDUFS7, NEDD4, NOP56, NOTCH2, NPHS2, NR1H3, NR1H4, NR2C1, NR5A2, OS9, PAEP, PAFAH1B1, PAK1, PAX2, PDGFB, PEX3, PHF23, PHLPP2, PIK3R4, PKD1, PLA2G3, PLCG1, PLCL2, PLEK, PLOD1, POLR3B, PPP2R5B, PPP3CA, PPP3CB, PRDM12, PRDM16, PRKCZ, PRM3, PRMT8, PRRT2, PSAP, PSEN1, PSMC4, PTGES3, PTK2B, PVR, PYCARD, PYHIN1, RAB11A, RAB7A, RABEP1, RAD18, RAI14, RANBP3, RB1CC1, RBPJ, RELA, RFC1, RHOA, RIGI, RNF14, RNF185, RNF216, RNF4, RNF6, RORA, RPL5, RPS6KB1, SCFD1, SEC23A, SEC24A, SEC31A, SEC61A1, SERGEF, SGSM2, SHH, SIRT4, SIRT6, SLAIN2, SLAMF7, SLC17A5, SLC17A7, SLC27A6, SLC2A13, SLC35H1, SLC45A4, SLC6A13, SLC6A4, SLC9A1, SLC9A3, SLC9A5, SMPD3, SNAI2, SNRPB, SOX8, SPAG9, SPR, SREBF1, ST3GAL5, ST6GAL2, STAB1, SYT1, SYT13, SYT7, TAB2, TARDBP, TBC1D22B, TBC1D5, TCF3, TF, TFAP2D, TGFB2, THBS1, THOC3, TIGAR, TIMM9, TIPIN, TMED2, TNFRSF10A, TNFRSF1B, TNP2, TP53INP2, TPR, TRMT1L, TSHZ3, TTR, UBAP2L, UBE2D4, UBR2, UFD1, UFL1, UPK3A, USP28, VASH1, VCL, VMP1, VPS26A, WFS1, WNT11, WNT7B, WWTR1, YBX3, YOD1, ZFAND6, ZMIZ1, ZNF207, ZNRF3, ZW10
